Paper: PMC7229836
Gene lists read by software from the paper's tables and supplementary files (Rummagene). Names were converted to human gene symbols, whatever the organism studied; row order is not kept.

Column: gkaa209.nxml--Gene_symbol
Caption: The top **1**  List of the top 14 mRNAs with highest counts of unique conserved 3′-UTR miRNA binding sites (A), other AGO phosphorylation cycle and the TNRC6 mRNAs (B) and miRNA biogenesis mRNAs (C). NCBI gene symbol, description, miRNA site count and descending rank are shown. The AGO phosphorylation cycle mRNAs are highlighted by bold fontZBTB20ANKRD52NUFIP2NFIBAGO1AGO2KLF7LCORTAOK1AAK1AGO3NFIAPURBCELF2TNRC6BCSNK1A1PPP6CTNRC6CAGO4TNRC6ADICER1TARBP2XPO5DGCR8DROSHA
Genes (18): TNRC6A, DROSHA, LCOR, NFIA, CELF2, DICER1, NFIB, KLF7, PURB, TAOK1, DGCR8, AAK1, ZBTB20, TARBP2, NUFIP2, XPO5, TNRC6C, TNRC6B
